Paper: PMC13339854
Source: Rummagene, which extracts columns of genes from supplementary tables. Genes are given as human symbols even where the study used another organism, and not in the table's order.

Column: 12985_2026_3196_MOESM4_ESM.xlsx-TCGA-Fusion-GeneA
Genes (239): ACTB, ACTR8, ACY1, ADNP2, AHCTF1, ANKRD54, AOPEP, ARAP2, ARB2A, ARHGAP39, ATP8B4, B2M, BAIAP2L1, BMAL2, BMPR2, BRD10, CACHD1, CAMK2D, CAMTA1, CANX, CARS2, CCAR1, CCAR2, CCDC14, CCNB1IP1, CDK2, CDKN2AIP, CEP85L, CEP95, CHCHD3, CHD2, CHST11, CMSS1, CNOT1, COL19A1, CREB5, CREM, CTSH, CYGB, DDX10, DDX18, DDX46, DIXDC1, DMD, DNMT1, DST, DTX1, DUX4, EDC3, EIF4A2, ENPP2, EPHB1, EPOR, ERC1, ERG, ESCO2, ETV6, FAF1, FAM234B, FOXA1, FSTL3, GJA1, GLIS2, GMDS, GNPTG, GTF2A1, GTF2H1, GTF2H2, HLA-A, HNRNPD, HOXC6, HSPA9, IFI16, IFI27L1, IFNAR1, IFNAR2, IFT88, IGFBP2, IL13RA1, INPP5A, IQCJ-SCHIP1, IRF2, IRF3, IRF5, JCAD, KAT6A, KDM4C, KDM5A, KIF13B, KMT2A, L3MBTL4, LARP4B, LRRC1, LSAMP, MACC1, MAF, MARK3, MAT2A, MDM2, MED6, MEF2A, MEIS2, MLLT10, MNAT1, MORC3, MOSPD2, MTDH, MYO3A, NADK, NEDD4, NEK1, NOTCH2, NPIPB11, NRAS, NRIP1, OVCH2, OVGP1, OVOL1, OXSR1, P4HA1, PABPC1, PANX2, PDCD4, PDS5B, PHACTR4, PHB1, PHIP, PHRF1, PI4K2B, PIK3C2A, POGK, POLB, POLG, PPARA, PPIP5K1, PPP2R5C, PPP6R2, PRKAG2, PRKDC, PTCH1, PTK2, R3HDM2, RABGAP1, RAPGEF1, RARS1, RASA3, RASGRF1, RBAK, RBM23, RBPJ, RCC1, RFX7, RHOH, RIPK2, RNASET2, RNF152, RNF213, RNF220, ROCK1, RPAP3, RPL10, RPL13A, RPL22, RPL26L1, RPL31, RPS6KA6, RSF1, RSRP1, RTN4, RUNX1, RXRA, SASH1, SATB2, SCYL1, SEMA6A, SEMA6D, SERF1A, SET, SGMS1, SIK2, SINHCAF, SLC38A1, SLC38A12, SMARCA2, SMCHD1, SMG1, SOX5, SPEN, SS18, SSB, ST6GAL1, STAT2, STK25, SUMF2, SUMO1, TADA2A, TAF1D, TBC1D15, TBL1XR1, TCF4, TEAD1, TEAD4, TEF, TFRC, THEMIS, TMCC1, TMEM245, TNFAIP3, TNR, TRAF6, TRHDE, TRIM27, TRMT1L, TSLIG1, U2AF1, UBA2, UBR5, UST, UTP4, UTRN, VIPR2, VPS13C, VRK3, WDR33, WIPF1, XPO1, ZBED2, ZCCHC7, ZHX2, ZNF124, ZNF28, ZNF33B, ZNF572, ZNF589, ZNF721, ZNF736, ZNF738, ZNF81, ZNF83
